Paper: PMC7603375
Gene lists read by software from the paper's tables and supplementary files (Rummagene). Names were converted to human gene symbols, whatever the organism studied; row order is not kept.

Column: cancers-12-03041.nxml--Target
Caption: Fc-engineered mAbs for these target antigens are discussed below for each relevant disease subtype (**Table 1**)  Fc-engineered monoclonal antibodies (mAbs) with enhanced mAb effector function in (pre-) clinical development for chronic lymphocytic leukemia (CLL), B-cell non-Hodgkin lymphoma (B-NHL), and multiple myeloma (MM)CD20, type IICD20, type ICD20IgG1/IgG3CD37BAFF-RCD19CD38HM1.24ICAM-1BCMA
Genes (7): BST2, CD19, CD37, CD38, ICAM1, TNFRSF13C, TNFRSF17
